Paper: PMC3561402
Gene lists read by software from the paper's tables and supplementary files (Rummagene). Names were converted to human gene symbols, whatever the organism studied; row order is not kept.

Column: pone.0053853.s002.docx-0-name
Caption: of transcription and translation, Ras-related, extracellular matrix and heat-shock protein related (Table 1 and **Supplementary Information S2**)  Extensive list of differentially expressed genes (adjusted P- value <0.05) mapped to functional cellular pathways in MCF-7, MDA-MB-231 and MCF12A cells exposed to ESE-15-one (140 nM), ESE-15-ol (50 nM), and ESE-16 (200 nM) for 24 h. (DOCX)  Click here for additional data file
Genes (438): ADAM10, ADAM9, ADAMTS3, ADAMTS7, ALS2CL, AMPD3, BAX, BCL2L11, BCL2L13, BCL7A, BRCA1, BRCC3, BRD1, BRD2, BTG1, BUB1, BUB1B, BUB3, CCNA2, CCNB1, CCNB2, CCND1, CCNK, CCNL1, CCPG1, CDC20, CDC42, CDH2, CDH24, CDK11B, CDK13, CDK2AP2, CDK9, CDKN2D, CDT1, CEBPB, CENPB, CENPE, CENPL, CENPN, CENPT, CEP55, CEP57, CETN3, CHMP4B, CIB2, CIB3, CIRBP, CITED2, CITED4, CKS1B, CNNM2, CNNM4, CPAP, CREB5, CSNK1E, CTDSPL, CTNNA1, CTNNB1, CTSC, CYP26B1, DAB2, DDIT3, DEPDC1, DGKA, DGKZ, DIMT1, DLX2, DNA2, DNAJB12, DNAJB4, DNAJC10, DNAJC12, DNAJC13, DNAJC15, DNAJC18, DNAJC5G, DNAJC6, DNAJC8, DNMT1, DNMT3L, DOCK3, DOCK4, DOT1L, DPYSL2, DUSP1, DUSP15, DUSP2, DYNC1I1, DYRK3, E2F1, E2F4, E2F8, EEF1D, EFNB2, EGR1, EIF2B2, EIF2B5, EIF2S1, EIF3C, EIF3D, EIF3E, EIF3G, EIF4A1, EIF4A2, EIF4B, EIF4E, EIF4G1, ELL, ELL2, EML4, EPHA4, EPHA7, ERC2, ESPL1, EZH2, FGF18, FN1, FOS, FRK, FTH1, GADD45A, GPX2, GSTA2, H1-10, H1-4, H2AC1, H2AC11, H2AC12, H2AC14, H2AC15, H2AC17, H2AC19, H2AC20, H2AC21, H2AC4, H2AC7, H2AC8, H2AZ1, H2AZ2, H2BC11, H2BC13, H2BC14, H2BC17, H2BC21, H2BC26, H2BC3, H2BC5, H2BC9, H3-3A, H3-3B, H3-4, H3-7, H3C1, H3C10, H3C12, H3C15, H3C2, H3C4, H3C7, H3C8, H4C11, H4C15, H4C2, H4C8, H4C9, HACD3, HAT1, HDAC8, HDAC9, HELLS, HERPUD1, HIF1A, HMGA1, HMGA2, HMGB1, HMGB2, HMGCS1, HMOX1, HS3ST1, HS3ST2, HS3ST4, HS6ST2, HSP90AA1, HSP90AB1, HSP90B1, HSPA2, HSPA5, HSPA6, HSPB1, IFFO2, IFT27, IKBIP, IL6, ING1, INHBA, IP6K2, ITFG1, ITGA5, ITGAV, ITGB1, ITGB3BP, ITGB5, ITGB8, JAK1, JARID2, JUN, KCTD11, KIF20A, KIF22, KIF27, KIF3A, KIF3B, KIF4A, KIFC1, KMT2E, KNL1, LEF1, LHFPL6, LMNA, LMNB1, LMNB2, MAD2L1, MAD2L2, MAP2, MAP2K3, MAP2K6, MAP3K1, MAP3K13, MAP3K6, MAP4K3, MAP7, MAPK1, MCM5, MDM2, MELK, MGST1, MIA, MIA3, MKNK2, MMP1, MMP13, MMP17, MMP19, MMP9, MRAS, MT1B, MT1E, MT1G, MT1H, MT1X, MTA2, MTX1, MXD3, MXD4, MYBL1, MYLK, NASP, NDC80, NFIA, NFKB2, NME1, NOG, NOS2, NR2F2, NSL1, NUAK1, NUCKS1, NUF2, NUSAP1, ORC1, ORC5, OSGIN2, OXSR1, PA2G4, PABPC1, PAK2, PCGF3, PCGF5, PCNA, PDIK1L, PGPEP1, PHGDH, PIM1, PKIA, PKMYT1, PLAA, PLAAT5, PLK1, PLK2, PLK4, PLPP3, POLD1, POLE3, PPM1G, PPP1CC, PPP1R12B, PPP1R14A, PPP1R14B, PPP4C, PPP4R2, PRDX1, PRDX2, PRDX3, PRKAG2, PRKAR2A, PRKCA, PRMT1, PRMT2, PSIP1, PTEN, PTP4A1, PTP4A2, PTPN13, PTPN14, PTPN3, PTPN4, PTPRE, PTPRF, PTPRJ, PTPRK, PTPRM, QPRT, RAB10, RAB11FIP2, RAB12, RAB14, RAB15, RAB21, RAB24, RAB33A, RAB5A, RAB8A, RABEP1, RABGAP1L, RABGEF1, RABGGTB, RABIF, RABL3, RACGAP1, RAD23A, RAD23B, RAD50, RAD54B, RAD54L, RAN, RASA4, RASSF4, RASSF8, RDM1, RECQL4, RELB, RFC1, RFC2, RFC4, RGMB, RHO, RHOB, RHOC, RHOQ, RICTOR, RIIAD1, RIOK3, RND3, RPS6KA3, RPS6KA4, RRAD, RRAS, RRAS2, RRM2, SERF1B, SGK1, SGPP1, SIDT2, SIX4, SMC1A, SMC2, SMC3, SMC6, SMOX, SMURF2, SOD2, SOX4, SPC25, SQSTM1, SREBF1, STIP1, STK11, STK24, STK38L, STK4, STK40, STMN1, STMN4, SUPT4H1, SUZ12, TAF15, TAOK1, TAOK3, TFAP2B, TGFB2, TGFBR2, THBS1, TIMP2, TMEM150A, TNFRSF21, TNK2, TOP1, TOPBP1, TP53INP1, TPRKB, TPT1, TRIB2, TSC2, TTK, TUBA1A, TUBA1C, TUBA8, TUBB, TUBB2A, TUBB3, TUBB4B, TUBB6, TUBB8, TUBG1, TXNDC9, TXNL1, UBA52, UBE2I, UHRF1, VEGFA, VEGFB, XPO1, YPEL3, YPEL4, ZMYND8, ZNF367, ZNF587

Column: pone.0053853.pdf-0-Gene_name
Genes (30): BAX, BTG1, BUB3, CDT1, CREB5, DAB2, DUSP1, FTH1, GADD45A, HMGB1, HMOX1, IL6, MAD2L1, MAD2L2, MDM2, MIA, MYBL1, NASP, NOS2, NR2F2, PAK2, PLK2, RELB, SMOX, SOD2, SPC25, STMN1, TP53INP1, TUBB4B, UHRF1
